Source: Rummagene, which extracts columns of genes from supplementary tables. Genes are given as human symbols even where the study used another organism, and not in the table's order.

Genes (7): ALDH1A1, CD24, CD44, KIT, PROM1, SOX2, VCAM1
Column: ol-24-06-13585.nxml--CSCs_marker
Caption: intracellular presence. Additionally, association of chemoresistance with type of ovarian cancer is presented in **Table I**  Association of chemoresistance with type of ovarian cancerCD133CD44ALDH1CD24CD117CD105CD106EpCAMSOX2Nestin

Paper: PMC9667454
